Source: Rummagene, which extracts columns of genes from supplementary tables. Genes are given as human symbols even where the study used another organism, and not in the table's order.

Genes (19): GAS7, EIF3H, ZC3H11B, IGF1, ARMS2, ATOH7, CDKN2B, SULT1A1, HK1, NUPR1, LIPC, CETP, GCK, AGER, CHEK2, SGF29, RREB1, CISD1, TRIM24
Column: 12920_2018_392_MOESM1_ESM.docx-0-Closest_Gene
Caption: tension glaucoma, and diabetic retinopathy as well as related traits (myopia, ocular axial length, HbA**1**)  Table S1. Genome-wide association study (GWAS)-identified index variants associated with ocular disease and related traits directly assayed by the Illumina Metabochip. Table S2. The 100 most significant results for the genetic association analysis of the Metabochip and African American primary open-angle glaucoma cases (n = 138) and controls (n = 1376). Table S3. Results (p < 0.0001) for RECESSIVE genetic models for Metabochip-wide tests of association in African American primary open-angle glaucoma cases (n = 138) and controls (n = 1376). Table S4. Results (p < 0.0001) for DOMINANT genetic models for Metabochip-wide tests of association in African American primary open-angle glaucoma cases (n = 138) and controls (n = 1376). (DOCX 52 kb)

Paper: PMC6157155
